Paper: PMC3449233
Source: Rummagene, which extracts columns of genes from supplementary tables. Genes are given as human symbols even where the study used another organism, and not in the table's order.

Column: mp2011138a.nxml--Gene_symbol
Caption: transporter (SLC6A3/DAT1) and the dopamine receptor D4 (DRD4), both associated with cADHD in meta-analysis39 (**Table 1**)  Genetic association studies directed at identifying risk factors for adult ADHD or influencing adult ADHD severitya (studies in adolescents were not included in the selection)SLC6A3/DAT1SLC6A3/DAT1, DRD4SLC6A3/DAT1, DBH, DRD4, DRD5DRD4, SCL6A3/DAT1DRD4DRD3DRD2DRD5DBHCOMTSLC6A4/5-HTTSLC6A4/5-HTT, TPH2HTR1A, HTR1B, HTR1D, HTR1E, HTR1F, HTR2A, HTR2B, HTR2C, HTR3A, HTR3B, HTR4, HTR5A, HTR6, HTR7, SLC6A4/5-HTT, TPH1, DDC, MAOA, MAOBHTR2CHTR2AHTR1ATPH2TPH1SLC6A2/NET1ADRA2AADRA2CNGF, BDNF, NTF3, NTF4/5, CNTF, NTRK1, NTRK2, NTRK3, NGFR, CNTFRNTF3, NTRK2, NTRK3, BDNF, NGFRBDNFBDNF, LIN-7PRKG1CHRNA7, PRKG1, TAAR9CLOCKALDH2CNR1NOS1LPHN3BAIAP2, DAPPER1, LMO4, NEUROD6, ATP2B3, ID2CACNA1C, ANK3, MYO5B, TSPAN8 and ZNF804ACNTNAP2, CDH13
Genes (20): ADGRL3 ADRA2A ADRA2C ALDH2 BDNF CLOCK CNR1 COMT DBH DRD2 DRD3 DRD4 DRD5 HTR1A HTR2A HTR2C NOS1 PRKG1 TPH1 TPH2
